Paper: PMC4125098
Source: Rummagene, which extracts columns of genes from supplementary tables. Genes are given as human symbols even where the study used another organism, and not in the table's order.

Column: pgen.1004514.s008.xlsx-Up_in_SDC_KO-Gene_Symbol
Caption: and decreased expression of 134 genes at a false discovery rate (FDR) of 10% (**Table S1**)  Array data from Sdc1−/− liver mRNA. Liver mRNA samples (3 independent samples for Sdc1−/− and BALBc mice) were subjected to array analysis, and data normalized as described in Experimental Procedures. Significantly increased and decreased mRNA species in Sdc1−/− livers are listed as genes UP and DOWN (significance assessed as p<0.05).(XLSX)  Click here for additional data file
Genes (1394): GFAP, DDX24, GALNT12, FMR1NB, TIFA, GPR35, DENND2B, FXYD4, RIN1, SQLE, MPO, TTL, GSK3B, RASL10B, TTK, GJA8, GPR84, EIF4E3, B4GALNT4, AP1S2, PFKFB3, PTPRN2, CTCFL, EPM2A, KCNF1, KLK14, MAPK8IP3, GTF3C2, ZDHHC2, CCDC32, CYTIP, PLPP2, NKTR, GEM, EXTL1, SGCA, EGR3, DTX1, PDE1B, HMMR, TERF1, IRF6, HHATL, DGUOK, FAM111A, ANKRD24, CP, ALPK1, PML, WIPI1, ANKS1B, MTHFR, ZC3HAV1, LYNX1, CNRIP1, XKR8, S100A10, C1QTNF9, CDC123, NDFIP2, CADM1, EMILIN1, NUP93, SEMA4C, UGT3A1, TACC1, RNF148, GRIN2A, ELF4, CORO6, FKBP8, LUM, CDK5R2, SLC4A9, PHETA2, EPS8, TBX15, FUS, UBAP1, CALCOCO1, FAM50B, ARHGEF9, PAPPA, WNT10B, ITGA4, CLEC9A, PTPN21, TAFA5, ZFP37, KLHL40, ATP6V1G2, TXNDC11, ZNF18, APOBEC2, PROCA1, DIDO1, MAP6, FABP7, GIMAP7, TMEM26, USP13, PKN3, MSI2, TMEM41A, SORCS1, TESMIN, C1QTNF6, CGN, TEAD4, CCN4, SLC45A2, BARHL1, ADIPOQ, SERP2, NRP2, TRIM54, KLK13, SPAG5, MMP17, UHRF2, ABCA3, PKP3, SECISBP2, KCNB1, COL11A2, SOX12, ANGPTL3, CLIP4, HABP2, NEMP2, KCNH1, ATXN7L1, NCALD, VPS50, SYN2, ADA, RUNX1, MYOT, DHRS7C, SH3KBP1, SLC12A8, CPOX, TTC7A, GRHL3, TRPC4, ZFP69, CRADD, TRPV6, LGR5, TAF15, SLC66A1, LRCH1, GABBR2, DRC10, TNFRSF13B, PFKFB4, LY6S, PTPRK, IPCEF1, SDAD1, NEB, NSD3, BFSP1, SLC23A3, LRP4, CMTM7, SLC12A6, TNNC2, ENPP3, FCRLA, TBX1, ZBTB7C, RADIL, RGS14, COX6A2, NDUFA3, FABP2, LRRC7, MX1, RABEP2, TMEM80, HDAC9, GPSM3, SPAG4, ORMDL1, RBP1, LEMD1, AHNAK2, ANGPT4, SLC10A2, MACROH2A1, PLCXD3, SNRPN, PAK1, HSPB2, ABHD6, CCNE2, SSR1, NIPBL, UGT3A2, VEPH1, ARHGAP24, ABLIM1, DNASE1, MAL, RELB, OTUB2, GPR52, SLC39A2, HMBOX1, FSIP2, RECQL4, ZDHHC20, TEKT1, TRAF5, NECAB2, UTP20, TTBK1, PRPF40B, HYCC2, FCGR2B, ATP11A, SRPRB, FGF12, EPHB2, KIF20B, PPP3R2, ELOVL3, DMD, TMOD4, SPON2, ELMO3, RFTN2, CNTNAP1, TULP2, JPH1, SYTL1, IL1RAP, ANP32A, TCF7, POPDC2, ZAP70, ARHGAP17, IGDCC3, CNKSR1, DEFA4, HAAO, RNF111, CLIC5, MYLK2, TMEM229B, PLXDC1, HSD17B12, NUDT1, SH2B2, COPS4, AKAP6, CDSN, CD74, SERPINA7, PLCB2, PAPLN, AMHR2, ASB2, PDE4D, MYL10, USO1, AKNA, ATP1A2, GPR176, PAPOLG, PDGFRA, KLHL36, CXCL9, EFTUD2, ENPP2, STARD3NL, EXOC7, SLC30A3, TACC2, CILP, SCFD1, KIF18B, MAG, HEATR6, IL17RD, SETMAR, TLR7, PKIG, SDF2L1, CD300LF, SNAPC3, ATP2A1, VDR, HNRNPLL, CLCF1, GJA3, ACLY, IP6K1, CNTFR, SEC11A, PIBF1, VPS13C, ANKMY2, RGS20, SYNE2, MOB3B, PRPSAP1, IL1B, OBSCN, MYBPC1, ZBTB11, WDR3, NR2F6, NCAPG, GHRHR, HTATSF1, MYT1L, BFSP2, SKAP1, PTGER4, FOXO6, TTC3, H1-4, MYBPH, MYOD1, SERPINE2, TTLL3, HK2, KCNN4, MYPN, TLCD1, CASQ2, BCAT2, OLR1, HHIPL1, OSTM1, PHF8, DLGAP5, SLC2A12, ITGB1BP2, CYP2R1, GPR151, CCNA2, IL36RN, GRHL2, DCLK2, BATF3, TMEM171, PLA2R1, MTA3, RSPH4A, SH3RF3, IFNK, DUSP10, AGER, MYH8, APOL6, SLC7A10, SPAG9, CMYA5, GABPB1, GFI1, UPP1, LTA, NR4A2, TRIM13, MED25, SFI1, DCST1, COPS5, CMTM8, DLL1, RAD51B, CLTA, CACNB3, BHMT, MYH4, SCML2, NPR2, MYO3B, COBLL1, P2RY10, SIM2, TTYH1, KCTD17, LILRB3, CHL1, FKBP15, S100A14, TMEM140, CAMTA1, TGM3, ZNF112, AFG3L2, ACTN3, SLC60A1, SLC3A1, TSC22D1, ZMYND8, CKB, CRBN, MYO1E, NLRP12, PRRG2, TST, NLRP3, PSTPIP1, WNT5B, RIPOR2, NAV2, SRP9, ESS2, TRAF1, SLC13A5, IAH1, PTK7, IL9R, KYAT1, RPS4Y2, RBM41, ASB14, KCNK7, CENPT, MRPL34, ATAD5, ACOX3, KIF23, NUPR1, ZHX2, SYNPO2L, LRRC27, PDZD2, MAT2B, CYBA, KLHL24, FMO2, CKM, NFATC2, MRPL55, MYO1B, TBC1D10C, GABRE, SORBS2, OSBPL8, GPR12, SLC38A12, PRR18, B3GALT5, RNF17, TMEM40, RDH16, SLC45A3, EAF2, DENND3, SLC25A19, CER1, KIDINS220, NEDD4L, APC2, APRT, RNF170, TPM2, TTC39C, CD247, PVALB, RHBG, WNT8B, CDKN2B, NOTCH4, NETO1, LMNTD1, HSD17B1, WDR76, CCNF, EPC1, SBF2, ASPNAT, C7, SLC26A6, GJA1, SSBP1, MELTF, CPNE3, COMMD8, MAPK15, PIK3C2A, FBXW11, CDK12, GIMAP1, MS4A1, RGS2, DENND4A, C12orf57, SLC41A3, HSPB7, CRHR2, CLNK, EFR3A, CDS1, PRELID2, MYOM1, HAUS1, ABCG4, RWDD3, ZKSCAN3, EIF2AK4, ACTC1, TBCCD1, TPX2, CXADR, GBP4, RETN, EXD2, FASTKD1, TRIM55, PDGFRL, AGTRAP, ODAD3, SLC6A18, SUSD3, ANKRA2, ISLR, ADAMTS4, ATG16L2, MAST3, IFI27L1, MS4A13, ILDR1, PALB2, HMGN3, SUPT5H, FMN2, MRPL4, TTF2, CACNA1S, SRPK3, EXOSC9, MYL11, POMP, WSB1, CALHM6, UCP1, SUPT4H1, DOCK10, IL2RB, POLG2, CWF19L2, BLOC1S1, TRIM29, GLI3, PIK3R4, CNIH2, GNS, SYNC, MRPL32, SGK1, CXCR3, RGS19, GPR173, EVL, PRUNE2, TCF7L1, FPR2, CD300E, SOX5, TNPO1, NR2F1, TSPAN8, PAQR8, SLN, ST6GALNAC4, TMC7, MYL4, MYOZ3, PPM1J, TERT, APOM, NPAS2, TRERF1, LTF, FABP5, PREX1, RCN3, MRPL38, AGAP2, B3GALT2, DEPDC1, TOP3B, ASPM, DES, RAB30, ARAP3, ISG20, ROCK2, IFITM1, PLEKHA7, ZDHHC17, PHC3, CBLN1, STAT5B, SELPLG, ZER1, SCLY, TIPE1, PLCH2, PSMA8, PRKACA, LTK, PIGX, MYOZ1, IL21, ARHGEF6, MAP4K5, FNDC3B, NDRG1, CXCR6, COPA, KIF21B, POGZ, APOLD1, FBXL4, SLC24A1, KCNAB2, TUBGCP4, ADAM22, RFX2, ART1, VIPR2, LCK, CDKAL1, RTL3, FSD2, MKS1, ERCC4, TRIM6, CASQ1, SYTL3, TMPRSS4, ARHGAP4, DGKA, RGS1, DPYD, AQR, ELAVL4, EFHB, CD44, RACGAP1, EIF4E2, ACHE, RNF157, SEMA3A, INSL3, UNC5CL, MPC2, SPATA2L, PLEKHG4, IDI1, KAT6B, NCOA2, OR10J5, RNASE13, PDLIM5, STAC3, MMS19, KDM5B, GLRX3, DMKN, MAMSTR, WNT1, TRIB2, TNFRSF19, TNNI1, PSAT1, SDR9C7, RIMS3, PALM, MMP16, FLNC, CFH, RPUSD3, HFM1, SERPINA12, NRP1, SNRNP48, YIPF7, SMG1, BOC, DMPK, PYCARD, KYNU, S100A2, UBXN1, FXYD7, ALG5, NBEAL2, IRF5, COTL1, HRNR, TRAK1, CHSY3, SH3GLB2, RAB42, THOC6, PLSCR2, PDIA6, TRIM16, CLSPN, GCM2, CAVIN4, ADGRB1, TYK2, MYBPC2, FHL2, FAM193A, PWWP2B, RNF2, DERL3, NR1H4, PSD4, IGH, ADRB3, PNMA2, PNMT, MTFR2, RBL2, INPP4A, TBC1D9, RPL3L, COX16, TAGLN3, DOCK8, NRBP1, ASB1, LGALS1, GPR65, ACTA1, FAM186A, PDILT, RRAD, CLEC4E, PJA1, GRAP2, GNAO1, FGF21, SPSB4, RFC5, EHBP1L1, PRC1, DMXL2, LY6G6C, SLC17A3, KCNJ11, CRNKL1, EGFR, ACOXL, BCAR1, KRT15, GARNL3, LRRFIP1, YPEL2, TRDN, EIF2A, ADGRG7, PSEN2, TNS4, HCLS1, DAPP1, CASP12, CD3D, PCGF1, MSN, MAPK12, NOS1AP, INHBA, RXRG, BEND6, ST8SIA3, SCNN1A, DNMT3A, TCAF1, RTP2, GSTO2, ANKRD9, PRMT2, SLC1A3, NCAM1, IZUMO1, GRK3, SHISA4, MYO1G, NPPC, PEG3, VEZT, WFDC2, PBX1, UBAP2L, BMP7, ALDH1A3, FBXO21, CPSF4L, CD6, ARHGDIB, CORO1A, DHRS9, LAT, DNM1, KLHL31, ETFDH, SRL, DLK1, SNAI2, DUSP16, ANAPC7, B4GALNT3, PTPN14, DNM3, INSL6, EGF, SLC5A12, TDP1, MYCN, EWSR1, NUDCD3, NIPAL1, NEU2, BMAL1, PI4KA, YPEL4, KLHL30, GTSF1, SLC30A10, RAB37, DMRTB1, EVI2A, JSRP1, SLC6A13, PPFIA2, TATDN1, MYOM3, DBX1, TENM4, SPRR2B, FITM1, SLC13A3, YTHDC1, TM7SF2, CLIP2, WDR19, CKMT2, ICOS, ENO3, SCRIB, PLEKHA4, HAUS4, PAQR3, RHOH, GBP1, SPRR3, LCP2, GZMB, MPST, TPM3, GFRA4, CD86, FLG, RASL11B, CEBPE, UNC80, TMEM44, NRG2, PIK3AP1, ENTREP1, ABLIM2, ADCY2, LONRF3, POU6F1, KIF26B, ACOT11, INTS6, TIPE3, C5AR2, LPAR5, PUDP, TREML2, PPFIBP2, NUSAP1, NFKBID, DIABLO, CAMK2A, S1PR5, ISL1, AMPD1, RGR, NEURL3, SNN, GTF2IRD1, LPIN1, PRPF40A, CPNE7, FES, FABP3, PSIP1, KRT13, MYL3, ASTN1, TSFM, MYH7, GBP3, GPATCH11, KBTBD11, TUBE1, SKP2, SP110, OSBP2, KRTAP5-4, NFKBIE, IL12B, HEMK2, MYL7, SFN, CIMAP1B, RUNX2, IFIH1, PARVA, CLASP1, KCNK10, METTL8, PYGM, VPS13A, SLAMF9, FBXO40, CNTRL, ITGB6, NSUN7, THRA, TLE1, EEF1A2, MED15, LCN2, KMO, NPC1, LYAR, DHTKD1, MTMR3, ESRP1, INPP4B, ANKEF1, P2RY1, XAF1, MB, SOAT1, MRPL33, NOX4, GZMA, HK3, SOBP, PSMB9, TMEM215, PSTPIP2, TCF7L2, ADGRF1, PPP2R3A, CELSR1, FOXJ3, MATN2, MCTS1, CENPQ, ADORA2A, IGFBP2, PTGDS, FXYD5, ABHD4, CIITA, PPFIA4, DMTF1, WBP11, PDLIM7, CCNB2, NRF1, ATF7, CYP26B1, DENND2C, GBP5, CALML4, GGACT, CACNA1A, ART3, CDCA2, SHROOM4, IRF2, TTC34, CLEC7A, NUF2, CD3E, GSTT4, DEGS1, AXIN2, CD7, JPH2, ALPK2, TNNT3, HM13, PCDHB15, SMPD3, SLC1A2, ETNK1, GDF1, NUDCD1, RGS3, TRPM2, CAP2, SH3YL1, TTC12, MYOZ2, EPN3, ZC3H14, SLC39A8, UBA7, AHCTF1, MYL2, MLF1, CD226, CELF2, HSPA14, GABBR1, NPL, ASB5, SERPINB12, CNTN2, EPB41, CIB2, PREPL, TRPS1, CLN3, PRRT2, TMPRSS3, RNF220, CNTN4, CACNG6, CTSE, PRKCB, HES7, CCL19, ANK1, ALDH2, FYCO1, NMI, PTPRCAP, DYNC1LI1, NID2, SUMO1, SNX18, VIM, NOXA1, MYH10, LYPD5, CPT1B, DARS1, ELL2, SH2D2A, NKAIN1, PLEKHO2, COL20A1, EEF1AKMT2, VNN1, IKBKB, SAT1, CINP, PLEKHB1, RD3, SLC6A7, CLTB, PRELID3A, TMEM163, RELN, NR4A3, STAT1, ANKRD23, CD3G, WFIKKN1, H4C3, GBP6, GABRG1, APOBR, ASB12, UBD, FKBP1B, RSU1, ZBTB48, TMOD1, NKG7, PNISR, BTBD9, ACOT1, SYPL2, DOCK2, SRD5A1, LMTK3, CAMK2B, RAP1A, GALE, MAS1, KALRN, ZBTB40, SACK1A, HEPACAM2, ZMYND10, SGO1, SPICE1, TXK, KLRK1, FHAD1, PRR5, LRRC37A, MVK, TRPM5, MTHFS, KRT4, UBAC1, CCDC122, UPF3B, TAP1, MBTPS2, USP50, UBE4A, GRTP1, HSPB1, MACC1, HORMAD2, NMRAL1, AKR1B10, DEPDC1B, NSF, PHKG1, C4A, LIMD2, DPP3, POPDC3, PNCK, ACP3, RUFY3, IPO5, IL1RN, NAB2, RPS6KA2, VIL1, CSF2, LZTFL1, EPHA7, FST, ADCYAP1R1, WNK2, CD96, UBA6, ARPP21, CD80, CUEDC1, SLC52A1, METRN, ATP2B2, EGR2, MID1, ABHD14A, ZMYND15, DNTT, MYO5B, TAGLN, VLDLR, PIK3R1, TCAP, ADAMTSL2, IL7R, KCTD15, FHL3, KCNB2, FBXL16, HPS1, SYCP3, RBM20, EDEM3, RBM42, NOS1, TBC1D31, CD48, ZBP1, CNFN, PCSK2, LMOD2, SYTL4, RNF208, AURKA, MICAL2, SEL1L, MYO18B, PWWP2A, EXOC1, NEUROD2, SUSD4, SLC2A3, HMG20A, S100A5, POFUT3, TDRD3, HOXB1, TNR, RICTOR, HTRA4, PRF1, EFCAB3, PHKA2, MEGF11, IRAG2, CACNA2D1, MXRA7, CACNB1, ASPRV1, OPN3, NSMCE4A, THOC1, TJP3, CACNG1, CORO1C, LYL1, PNPLA3, RTN2, CENPF, ITGAM, SCAF8, E2F1, APOB, FBXW2, FGD4, TCERG1L, PLOD1, PCF11, PTCH1, POU2AF1, MMP21, TMEM170A, IRX1, DERA, ALDH3B2, ESRRB, SPEG, POGK, TNNI2, LNPEP, GPC1, RND1, CPSF7, TNNT1, PGAP1, MON1A, SULT4A1, PDK1, MFAP3L, GGN, ST8SIA2, ITGB7, CD52, EPSTI1, MYOM2, OTUD6A, AFM, ALKBH1, MTM1, BNC2, PHACTR1, USP33, COL15A1, WDR27, CD28, CRYBB1, GNAT2, KCNN2, RHOBTB1, LIN28B, SOX11, SPINK2, KRTDAP, VGLL2, HDAC5, ADRA1A, TNFSF11, XPO6, RFX1, CFAP251, CDC20, MYH2, MOB1B, KAZALD1, GCM1, CELF4, TAF1D, AP2A2, SULT1E1, ENPEP, GNGT2, CAPSL, XDH, PLEKHB2, SLC2A4, PKIA, PRRT3, GPX3, DOK3, RPS17, CDH22, MEF2C, SRCAP, ATP6V1G1, FAM151A, HBS1L, MPPED2, KCNJ15, VASH2, BRD4, TMEM38A, TTLL10, CCL5, STMN1, UVRAG, OGN, HECW1, OPRM1, MAST4, NKPD1, LAD1, CHRNA4, SLC16A4, UBASH3A, PROM2, SLC25A28, DOP1A, AASDHPPT, MYL1, KRT80, RASSF4, TBPL1, SYCE2, PHF21B, TYROBP, FHL1, PTPN22, CHKA, NUDT5, SERPINA5, CFAP20, AR, SMC6, SLCO2A1, PABIR2, CHD7, PIDD1, FXYD6, MYH1, AK1, GPR18, CCDC116, CD22, FKBP11, KRT5, RASSF9, POLR2I, PODNL1, USP15, RPTOR, CSNK1G1, CASZ1, ABCG1, CARD11, PUM1, POU2F2, RBFOX1, TLR1, CROT, SPRED3, ACTN2, PPP1R14A, LCE1B, PRDM6, WIPF3, KCNJ12, GBP2, FAM174A, PARP8, AQP8, HEPHL1, GRB7, ITGAX, MCF2L, TTN, JAML

Column: pgen.1004514.s008.xlsx-Down_in_SDC_KO-Gene_Symbol
Genes (1186): NUP62, ANKRD28, LDLRAD3, CCDC88C, PPP4R4, PROM1, TDRD5, DZIP3, MPP1, ESRRG, SLC38A2, HMGA2, RHOQ, KIF26B, GON4L, EXD2, ZC3H12C, CCBE1, GLIS3, RET, MYOC, MIPOL1, TCTN2, DAPK3, SDC1, FCRLB, SESTD1, GRIN3B, USP43, ACSS2, TRAPPC12, GADL1, CLCN7, SMOX, SFXN5, CIB3, SDK1, ABO, STK33, ALDH5A1, ANK2, OPCML, DMD, MSI1, DCUN1D1, GSTCD, EHHADH, LRP2BP, RAB27A, DPEP2, DPF3, TTC3, ASAH2, AP1S3, CSHL1, CTRC, KBTBD8, MYC, DDR1, FAM170B, CGREF1, GFI1, HMGCR, MID2, BANK1, ADAM12, KDM2B, IL7, PDZRN4, GRB10, CELA2A, DTX3, PAG1, LMBR1, SEZ6L2, ARID1B, PHIP, GPNMB, H2AC20, FXYD4, SAMD13, IRAK1BP1, NIPA1, PIMREG, H2BC3, TRMT1, ICA1, HNF4G, SQOR, SOCS5, WEE1, GRAMD1B, APH1B, GINS2, CABP2, MCTP1, MFSD6, SI, TBC1D24, DZIP1, NR3C2, CHST7, TEAD2, WNK1, CAPZB, TTC28, CARMIL3, TRMT61A, TNFSF13B, H2AC25, GNB1L, VBP1, WDR44, SNPH, DNAJC27, SMC2, PTK2, KIFC1, KCNIP3, PLAC1, ILDR2, PABPC1, UTP23, DEFB1, GP2, LHX9, IQGAP2, ANKRD22, GABARAPL1, ARMCX6, EGLN3, FAM135A, PIK3C2B, DMBT1, FSD1, TMEFF1, ADCK5, TREM2, RPS6KA2, PIK3R6, LENG8, ADPGK, MR1, HOOK1, PRSS1, CAVIN1, JADE3, SFTPD, RAB34, TCEA2, SRPK2, PARD6G, SERINC5, PPP2R2C, CLDN6, RTEL1, BCL9, PSD3, CDK5R1, DST, RAET1E, BLK, GP9, TMEM138, ATP1A3, AP4E1, SULT4A1, RAB38, ARMCX2, CDKN1C, OTOA, CITED1, SELENOP, MFSD2B, IKBKB, SLC38A5, TKFC, ZDHHC6, HACL2, KCTD18, FAM120B, AGL, ORC2, HPCA, YPEL1, SNAPC3, UPK1B, ETNPPL, GIPR, BOC, KLF3, PPAT, LINGO1, CCL17, ADD2, HSD17B11, RHOT1, SUGP1, PALM2AKAP2, FGF13, PTAR1, PTPDC1, SCARA5, MAPK4, SLC66A2, QRFPR, PNLIPRP2, CABYR, RAP1GAP2, ITGB3, NT5DC3, CYYR1, GNAO1, PDLIM1, PSME3, NAP1L3, CTRL, ARHGEF9, SAMD5, VWA3B, RESP18, BNIP2, BHLHA15, CYB5R4, HECW1, FAM171B, RNASE12, TXNDC16, AGBL4, CELA3B, SUN1, RPL26L1, DYNC1I1, SBF1, EIF2AK3, WDR3, SLC25A27, FNDC7, TCFL5, MEGF9, NT5C3A, PDZK1IP1, NRBP2, GUCY2C, UAP1L1, APBA2, PPP1R3E, NRCAM, PGAP3, CPSF4L, GOLIM4, HS2ST1, VSIG10L, MESP2, MMP12, RSPH10B2, AFF3, MAL, ZW10, DSG3, MAPK6, SOS2, KCNH4, CEACAM18, MYO5C, ASB4, DNAJB13, ENTREP2, CDK6, BTF3L4, NRDC, AKAP13, TPK1, SLC35E3, CAD, PDE10A, COX8C, CYP7A1, ACTR6, SLC25A21, ABI2, LRRC57, CREM, UBXN10, USP54, CDKN1A, SGTB, SNX12, ERP27, ACOT6, ECE2, XYLT2, PPP1R1B, S100G, SLURP1, KIT, YME1L1, CEP68, RHOB, SOHLH2, MUTYH, PER1, LHX3, CDH4, L3MBTL2, NAT8, PDXK, SYDE2, BCL2L13, ZCCHC3, TMEM213, COBLL1, CALCA, ATP8B4, MPL, IL4R, UPP2, NKAIN4, RHBDD2, AQP5, GRWD1, UBE2F, MOG, PIGQ, ASPHD1, SORT1, GABRB3, ARL2BP, LSAMP, AGFG1, NFAT5, PRSS12, SLC9A7, TCEAL1, H2AC8, NAA50, TSR1, SLC7A4, FRRS1, AGBL2, PFKFB4, CACNB4, ATP10D, TUT1, SPIN2A, PACS1, ALAD, IER3, SPC25, LATS1, CFAP73, SPTLC2, GPLD1, EEF1D, PTPN13, FRZB, HYAL3, EXOSC5, RGS12, PACC1, MAGEA2, PCM1, EIF4E, PAQR7, ZBED4, ZFP36, WDR43, SMARCAL1, FRK, ADGRG1, TCEAL5, MEP1A, TYMS, UNC119, TMEM86B, CES4A, GATA3, AMOTL2, ZBTB16, PPM1H, PFKFB3, ASPG, CSPG5, SAMD4A, DYNC2H1, EFNA2, TTLL7, MAST1, TSKS, MROH2A, ONECUT1, CD33, ART4, DPH2, ANKRD6, IL22RA2, SCAMP2, CCDC68, NLK, LRFN1, DMRT3, MPHOSPH9, TUFT1, LRTM1, FAM110B, NINL, JAZF1, IL13RA2, GPATCH4, NRGN, KCNAB1, RPS6KC1, SULT2A1, CST9, PIK3R5, TRAPPC4, BIVM, OSBPL5, CDH18, PCDH10, SLC22A7, PIK3C2G, GPRC6A, SERPINH1, DIP2A, MRC2, ARHGAP8, ZNF568, CPNE6, CEP97, HHAT, COCH, PABIR2, AOAH, NIF3L1, ANGEL2, TM4SF5, KCNE3, GPRASP3, SYTL5, WIF1, MBNL3, TMEM210, TMC4, PLP1, TOR1AIP2, GSE1, CROCC, LEMD1, UMOD, QTRT2, CD34, CAMTA2, SLC37A1, HIVEP2, FOXP2, CXADR, COQ10B, GSTA2, CACNA1C, KAT8, CPEB1, UNC93A, SIPA1L1, GAS7, CKS1B, AKAP11, PRPS1L1, NEK8, MTMR1, ABCG2, OBP2B, EBF4, CAPN8, CDON, OLIG2, PPM1L, ABCC10, CLDN15, CARF, PLEC, VPS25, RBM10, CNTNAP4, PCDH17, CTSA, ELOVL7, TBC1D30, ERO1B, SPOCK1, SLC67A1, KLHDC8A, GLYR1, STAMBPL1, FASTKD3, SLC35D1, CXCL1, PDE4D, SORBS2, PIH1D2, AIFM3, DOCK1, CDK3, SEMA5B, RPAP1, MATN2, SRCAP, IKZF5, LARGE1, SEC14L1, SRBD1, MIOX, TAC1, ARHGEF12, NSUN3, SYT8, CLCA2, OLIG1, ADAMTS15, SRFBP1, EEF2K, NR1I2, KLHL15, CCDC18, ST6GALNAC2, LYSMD2, MAN2A2, METAP1, XRCC2, IQCH, LRRC24, MYCBP2, SLC22A12, LPL, SFRP1, H4C8, ALDH1A2, KHDRBS3, CEP135, WWC2, TUSC3, SYT3, PLEKHA7, TRRAP, PRSS8, USP2, TFPI, MAGI2, CHRAC1, ERMP1, NME4, LYAR, SLC34A2, PODN, TRPM1, RFTN2, BMPER, ADAMTS10, TREML1, PATJ, KLF13, ALDOA, SUV39H1, HSPA12A, IFIH1, CRYBG2, FRMD5, ARHGAP12, ADAMTSL3, CTRB1, SCUBE1, CMAS, TTLL6, ABLIM1, INSC, MFN1, NRXN2, CAGE1, GSTM2, GARIN5A, PSMF1, XPO4, CDKL3, KIDINS220, BDNF, GDF15, CDCP1, SSU72, MPRIP, COL9A3, GPSM1, ARRDC3, CACNB2, FAM13C, STARD9, TOR1AIP1, SMUG1, CSN1S1, BCL6, OXNAD1, STN1, FFAR4, RRAGB, UNC5B, GNPTG, AGK, KCP, TSPYL4, TBX20, CIART, MANEA, TDP1, RAPGEF3, AMPD3, CBLN3, MYO15B, SYCP2, PLCB1, F8A1, PLCB4, TMEM67, ZFP30, SRGAP1, NPNT, MACO1, PTCH1, CLPS, XRCC1, PATZ1, TUBG2, LINGO4, SLF1, SYNE1, KCNJ16, LPIN2, RPS2, EFHD1, DENND2C, PJA2, SLC22A8, CYP39A1, HTATIP2, GSC2, DACH2, GREM1, SBF2, MBTD1, PDPN, RUFY2, DCLRE1B, PNLIPRP1, AGAP2, NPW, SLC7A2, AQP4, HMMR, DLG2, ETV4, EP300, CPA1, KLHL29, CHAC1, ORC6, SMYD3, DYNC2LI1, E2F2, HAUS6, ACE2, PNLIP, TAF1B, CPM, CATSPERD, SULT1C2, VASN, TIMM10, CPNE8, OSGIN2, RIF1, TNFRSF21, SLC26A3, ARHGAP22, ABCB9, RAB40B, TLCD4, FAM110C, ERI2, SLC6A4, CEP55, TFRC, TMEM176B, SLC7A5, OCIAD2, DUSP1, UBAP2L, CCRL2, EIF2B3, JPH4, XIRP1, MXRA8, SAXO2, STXBP4, ORM2, TMEM39A, HBEGF, TSPAN3, CIDEB, DLEC1, IL1R1, SCCPDH, MORC4, POLR2G, SLC35F2, SCD, P2RY14, SPRR1A, HSF2, EXOC6B, HSPA1B, RSAD1, SKP1, RANBP3L, RAB11FIP5, SLC4A7, TOM1, DICER1, LMTK1, SCGB1A1, THBS2, TTC17, ZBTB40, CDCA7L, DTX3L, SCAMP5, B3GNT9, NTRK2, GRHL1, LRRC49, BRD3, SLC24A5, PAK5, STARD3NL, CD93, ENTPD2, ACCS, EVI5L, GSPT2, GDNF, ARHGAP19, ACVR1B, H2BC1, BCAS3, HSPG2, PANX1, PCDH11X, TNC, PGM2L1, ZDHHC14, CCDC82, OPRM1, TMPRSS2, GPM6A, FNDC5, GRIA1, SLC6A2, DCAF17, IFITM1, MSRA, TMEM198, MYO5A, IQCF6, CPEB3, SHOC2, TNFAIP2, TLR8, CELF2, KIAA1217, PITX2, BPIFB2, MARS2, ARHGAP33, CD83, ELF5, ALAS1, GADD45G, ZCCHC4, FAM174B, ANXA4, PLXNA3, LIN9, FCGBP, ELAVL3, SPATA6, SNX14, CAMK4, IVNS1ABP, CUL9, ME1, ZNF292, HERPUD2, COL11A2, TLK2, NPDC1, ATP8A1, ANO1, EBF3, PIEZO2, MCAM, VOPP1, CHMP4C, NF1, FLG, ATR, SEMA3B, GPC3, MED17, PYGO1, PRDM15, CRYL1, CDK15, TEF, PCDHGB1, MTHFD1L, PLK5, NAV2, TRNP1, POC1B, RELN, FMNL2, LMOD3, FAM161A, NAALADL2, TTLL8, SEMA5A, ALOX12B, NRG2, CAPN6, DND1, SLC20A1, MBLAC1, EFNA3, MED27, DRC11, DLL3, IL17RE, BAIAP2L1, ENOX2, IL17RB, THADA, CALN1, PDE5A, ZDHHC23, TMTC2, MALL, FTO, ADGRB3, FA2H, RNF14, CYP2U1, CAND2, RCBTB2, ASTE1, LDLR, GSG1, LY75, GADD45B, COL6A3, PRKAR1B, PRR15L, FAM120C, NUP205, CDYL, CCDC93, EHF, CBX3, SRC, SLC40A1, FIBCD1, HOXA13, GALR2, SIGLEC5, CHAF1B, BSX, SGMS1, LALBA, TMEM120B, SMAD9, GABRA5, SETD7, PTPRS, TTLL5, RBM34, FATE1, LARGE2, NFASC, MEIS1, RNF41, IQGAP1, GLUD2, AEBP1, TULP1, NOC3L, PRAME, ZYG11A, ACAP3, GDF10, CD276, TTC39A, LEPR, CLDN7, ZBTB6, PRSS2, HIGD1B, MICAL2, SF3A1, ULBP1, SHB, MTTP, SYNGAP1, AK7, ADORA1, HMGB1, G2E3, GDAP1, MPP4, PLAGL1, LMO2, MME, POLR3F, NOCT, PLEKHA8, DENND6B, WDR82, ARHGEF28, STAT1, ITGA6, FDFT1, DNASE2B, ME3, MPV17L, PPP2R2A, ARHGEF6, SNCAIP, GATA5, RUNDC3B, CYP26A1, DBP, TNRC6B, EIF4ENIF1, POSTN, BECN1, FBXO33, MTERF3, TRAPPC10, SFPQ, GPR162, SOCS3, B3GLCT, NRG4, ALKBH1, GPR6, SMYD1, DKK3, HEATR5A, CRISPLD2, TNIK, MANSC1, CLDN18, RCAN2, PIM3, SLC35G1, GLS, UHRF1, UBTF, MGAT5, VAV1, ZBTB25, VRK1, BOLA2, HEXIM2, ZBTB1, FRMD4A, CSTF2, FBLL1, RPSA, RBM41, ATRX, NNMT, JUN, CLDN22, TMEM150C, GSTA1, MAD2L2, SLC44A3, ANKAR, FADS1, KIFAP3, LIPH, SLC39A10, ANXA13, GIP, MCM10, MMP11, PLK3, CRABP2, CNGA4, FHIT, CORT, RPGRIP1, ZG16, ANXA3, HSD3B1, CIDEC, SETD4, ZSCAN20, SGIP1, LIPT2, POU2F1, ENPP6, ANGPT2, TFDP2, LRRC66, HRG, PDZD7, KIF2A, MMP8, MAB21L2, AFP, IARS2, SELP, THBS1, SINHCAF, DNAJB9, BCAT1, ZC3H4, TMEM168, RNF157, GJB2, CIMAP1C, ADAM23, SCLY, HACL1, CIT, MED22, HEPH, TUBGCP6, CRISP2, PRMT6, DRP2, CELSR2, RAB27B, ATL1, PRG4, FAM151B, COL6A2, TAS1R3, GALNT7, ZFYVE26, PER3, ARMCX1, CDC50B, WARS2, ANKRD7, RTTN, SLC35A2, POLE2, SLC31A2, PRICKLE3, ANK3, SLC4A5, MYH7B, ERBB4, HS3ST1, DCTD, AMER2, PER2, THRSP, SV2C, USP47, TMEM209, DCAF12L1, TRPM6, C5AR1, SLC4A10, TLCD3B, MMP13, RASSF3, MCRS1, PDP1, METTL8, GJA1, VILL, GPR137B, SLC5A6, AKR1B10, AIRE, ERC2, GFM2, CHADL, PTHLH, SNX20, ATP8A2, ST3GAL2, GINS1, PCDH19, NFE2L3, MAF, DOK3, VPREB3, EIF2AK4, ECT2, TGFBR3, RASL11A, TOGARAM1, A1CF, CTLA4, ZBTB10, RNASE1, CLCA1, CYP1A1, ZBTB20, DOK4, FOXO3, SPOCK2, ORC4, TBC1D8, TGFB2, MTCP1, RCOR2, ST6GALNAC3, KCNH7, MAGEA10, TNFRSF1B, UNC5A, RAD51B, MMP9, RHOBTB3, OSCP1, OBI1, CPQ, BCL2L11, TSKU, TOM1L1, ADAM11, TM9SF4, LTA, KIF16B, ADAMTS17, PTGFR, DERL2, FAM171A2, NUDT11, POLQ, NHSL1, CIMAP1A, MRE11, ITPR2, YWHAG, MID1, NRG1, CHRM1, SLC5A1, TNFRSF12A, FCAMR, RICTOR, H2AC4, PLEKHH2, CEL, EPHB6, UPK3B, CDK14, CAPN3, DDX54, SLC39A7, CDH10, TAX1BP1, ZMYM5, MAPK9, TRIM47, LRRIQ1, STX8, PCSK5, NPTX1, TAF9B, ONECUT3, RTN1, CAMK2D
